Paper: PMC11982306
Source: Rummagene, which extracts columns of genes from supplementary tables. Genes are given as human symbols even where the study used another organism, and not in the table's order.

Column: main.nxml-Table_1-Nodes
Genes (9): MAOB CHRNA4 CSTB MMP2 ACE MMP1 MMP9 SLC6A4 CHRM2
